Paper: PMC3660272
Gene lists read by software from the paper's tables and supplementary files (Rummagene). Names were converted to human gene symbols, whatever the organism studied; row order is not kept.

Column: 1757-2215-6-24.nxml--Unnamed_0
Caption: expressed several genes related to pluripotency, cell self-renewal, embryonic development and implantation, such as POU5F**1**  Differences in the expressions of genes (normalized and log2-transformed intensities) related to pluripotency, embryonic stem cells and embryogenesis in FACS-isolated small putative ovarian stem cells (OSCs) in comparison with fibroblasts (FBs) revealed using the Student’s T testPOU5F1SALL4 **CDH1 **LIN28B **NANOGSOX2SOX11 **DPPA3LEFTY1 **ZIC3 **ZIC5PRDM14 **GALPPP1R9A **SMOMMP25 *MLLT4BMP7MYBL2 **DNMT3B **ZFP42HESRG **ZSCAN10TRODDX11
Genes (13): POU5F1, ZIC5, BMP7, DPPA3, AFDN, DDX11, ZFP42, SOX2, GAL, NANOG, TRO, SMO, ZSCAN10
